Gene lists read by software from the paper's tables and supplementary files (Rummagene). Names were converted to human gene symbols, whatever the organism studied; row order is not kept.

Genes (587): ACADVL, ACTA2, ACTB, ACTG1, ADH1C, ADIRF, ADM, AGPAT2, AGR2, AGR3, AKAP9, ALDH1A1, AMN, ANKRD37, ANO7, ANO9, ANPEP, ANXA13, ANXA2, ANXA5, ARF4, ARF6, ARID5B, ARL14, ARL4A, ASCL2, ASPH, ATOH1, ATP2A3, ATP5F1A, ATP5F1B, ATP5F1C, ATP5IF1, ATP5MC2, ATP5MC3, ATP5PB, ATP8B1, AVPI1, B2M, B3GNT6, B3GNT7, BAG3, BANF1, BCAS1, BEST2, BHLHE40, BLOC1S1, BMP2, BTF3, C19orf33, CA1, CA2, CA4, CA7, CACYBP, CALM1, CALML4, CALR, CAPN9, CAT, CCDC14, CCL15, CCL20, CCNB1, CCNB2, CD177, CD24, CD44, CD63, CD74, CD9, CD99, CDCA7, CDHR1, CDKN3, CEBPD, CENPF, CENPM, CENPU, CENPW, CEP126, CES2, CFTR, CHCHD2, CHGA, CHMP4B, CHP2, CITED2, CKAP4, CKB, CKS1B, CLCA1, CLDN23, CLDN3, CLDN4, CLDN7, CLDN8, CLIC1, CLU, CMBL, CMYA5, COMMD6, COX5A, COX5B, COX6A1, COX6B1, COX6C, COX7A2, COX7C, COXFA4L3, CPM, CRACR2A, CREB3L4, CRIP1, CST3, CTSD, CXCL1, CXCL12, CXCL2, CXCL3, CXCL5, CYC1, CYCS, CYP51A1, CYSTM1, DBI, DDOST, DEFA5, DEFA6, DEK, DHRS11, DLL1, DNAJA1, DNAJB1, DUSP1, ECH1, EDN1, EEF1A1, EEF1B2, EEF1G, EFNA1, EIF1, ELAPOR1, ELF3, EMP2, ENTPD8, EPCAM, EPHA2, EREG, ERG28, ETHE1, ETS2, EZR, FABP1, FAM162A, FAM174B, FCGBP, FDFT1, FFAR4, FGFR2, FGFRL1, FKBP11, FN1, FOS, FRYL, FRZB, FTH1, FTL, FXYD3, GADD45A, GADD45G, GALNT8, GCG, GDF15, GOLM1, GPA33, GPR15LG, GPRC5A, GPX2, GRN, GSE1, GSTA1, GSTO1, GSTP1, GUCA2A, GUCA2B, H2AZ1, H3-3A, H3-3B, H4C8, HBA1, HBA2, HBB, HBEGF, HBG2, HEPACAM2, HERPUD1, HES1, HES6, HID1, HIGD1A, HLA-A, HLA-B, HLA-C, HMGA1, HMGB1, HMGB2, HMGCS1, HMGCS2, HMGN2, HMMR, HNRNPA1, HNRNPA2B1, HNRNPC, HPCAL1, HSD11B2, HSP90AA1, HSP90AB1, HSP90B1, HSPA1A, HSPA1B, HSPA5, HSPA6, HSPA8, HSPB1, HSPD1, HSPE1, HSPH1, ID1, ID2, ID3, IDH1, IER2, IER3, IFI27, IFI6, IFITM1, IFITM3, IGFBP2, IGFBP3, IL13RA1, IL17RB, IL1R2, IL32, INSL5, INSR, ITLN1, ITM2C, ITPR2, JUN, JUNB, KCNMA1, KDELR2, KLF10, KLF5, KLF6, KLK1, KPNB1, KRT18, KRT19, KRT20, KRT8, L1TD1, LCN15, LCN2, LDHB, LEFTY1, LGALS2, LGALS3, LGALS4, LIMA1, LMNA, LRRC26, LUC7L3, LY6E, MAD2L1, MAFF, MAOA, MAP1LC3B, MCF2L, MCM7, MDH2, MDK, MEP1A, MGLL, MGST1, MGST3, MIF, MISP, MKI67, MLPH, MLXIP, MPC2, MSMO1, MT-ATP6, MT-CO1, MT-CO2, MT-CO3, MT-CYB, MT-ND1, MT-ND2, MT-ND3, MT-ND4, MT-ND4L, MT-ND5, MT1E, MT1G, MT1H, MT1M, MT1X, MT2A, MTCH2, MUC12, MUC13, MUC2, MUC5B, MX1, MYDGF, MYL12B, MYL6, MYO15B, NACA, NANS, NAP1L1, NCOA7, NDUFB5, NDUFB9, NDUFS2, NEDD4L, NEURL1, NFKBIA, NME2, NOL7, NONO, NPDC1, NPIPB15, NPM1, NRARP, NSA2, NUCB2, NUSAP1, NXPE4, OAT, OGT, OIP5, OLFM4, OST4, OSTC, OTUD1, PCK1, PCLAF, PCSK1, PDIA3, PDIA4, PDIA6, PEBP1, PFN1, PHIP, PHLDA1, PHLDA2, PI3, PIGR, PLA2G2A, PLAUR, PLCE1, PMAIP1, PNRC1, PPIA, PPIB, PPIC, PPP1R15A, PRAC1, PRDX3, PRDX5, PROX1, PRSS3, PSMA2, PTMA, PTPN18, PTTG1, PYCARD, PYY, RAB26, RACK1, RAP1GAP, RARRES1, RASD1, RBM3, REG4, REP15, RETNLB, RGMB, RHOC, RHOV, RNF213, RPL10, RPL10A, RPL11, RPL12, RPL13, RPL13A, RPL14, RPL15, RPL17, RPL18, RPL18A, RPL19, RPL21, RPL22, RPL23, RPL23A, RPL24, RPL26, RPL27, RPL27A, RPL28, RPL29, RPL3, RPL30, RPL31, RPL32, RPL34, RPL35, RPL35A, RPL36, RPL36A, RPL37, RPL37A, RPL38, RPL39, RPL4, RPL41, RPL5, RPL6, RPL7, RPL7A, RPL8, RPL9, RPLP0, RPLP1, RPLP2, RPS10, RPS11, RPS12, RPS13, RPS14, RPS15, RPS15A, RPS16, RPS17, RPS18, RPS19, RPS2, RPS20, RPS21, RPS23, RPS24, RPS25, RPS26, RPS27, RPS27A, RPS28, RPS29, RPS3, RPS3A, RPS4X, RPS5, RPS6, RPS7, RPS8, RPS9, RPSA, RRAD, RSRP1, S100A10, S100A11, S100A14, S100A6, S100P, SAT1, SCD, SCNN1A, SDCBP2, SDF2L1, SDHD, SEC61G, SELENBP1, SELENOM, SELENOP, SELENOS, SERF2, SERP1, SERPINA1, SFN, SH2D6, SH3BGRL3, SIVA1, SKP1, SLC12A2, SLC25A5, SLC25A6, SLC26A2, SLC44A4, SLC4A7, SLC67A1, SLPI, SNRPD2, SNRPE, SNRPG, SOCS3, SOX4, SPCS2, SPDEF, SPINK1, SPINK4, SPINK5, SPINT2, SPTSSA, SQSTM1, SRI, SSR2, SST, ST6GAL1, ST6GALNAC1, ST6GALNAC6, STMN1, SUCLG1, SUCLG2, SULT1A1, SULT1B1, SYTL2, TAGLN2, TBX10, TCEA3, TFF1, TFF3, TKT, TM4SF1, TM9SF3, TMBIM1, TMED10, TMED2, TMED9, TMEM59, TMEM61, TMSB10, TMSB4X, TNFRSF12A, TNFSF9, TOMM7, TOP2A, TPI1, TPM1, TPM4, TPSG1, TPT1, TSPAN1, TSPAN13, TSPAN3, TSPO, TUBA1A, TUBA1B, TUBA1C, TUBB, TUBB4B, TXN, UBA52, UBB, UBC, UBE2C, UBE2L6, UGT2A3, UQCRC2, UQCRFS1, UQCRH, UQCRQ, VSIG2, WFDC2, XAF1, XRCC5, YPEL5, ZFAND2A, ZFP36, ZFP36L1, ZFP91, ZG16, ZNF296
Column: EMS210296-supplement-data_file_S5.xlsx-Sheet1-Data_File_S5_Differentially_expressed_genes_along_trajectories_from_Dynamic_Time_Warping_analysis

Genes (36): AGR2, AQP8, ASCL2, CA1, CA2, CD44, CDCA7, CDK6, CEACAM1, CFTR, DNMT3A, EZH2, GUCA2B, HACD3, KRT20, LGR5, METTL3, MLLT10, MS4A12, MUC1, MUC2, OLFM4, PROM1, PTPRO, REG4, RGMB, RNF43, RPS12, RPS19, RPS20, RPS29, SLC26A3, SPDEF, SPINK4, STMN1, TFF3
Column: EMS210296-supplement-Fig__S1.pdf-1-Gene

Paper: PMC7618341 (part 3 of 3)
